Source: Rummagene, which extracts columns of genes from supplementary tables. Genes are given as human symbols even where the study used another organism, and not in the table's order.

Genes (16): CCDC78 CKMT1A CKMT1B COCH GALNT17 HAGHL IGFBP1 KLK4 MOCOS PPP1R1A PSAT1 SAA1 SAA2 SLC6A20 SPTBN2 STRIP2
Column: mmc1.xlsx-diffup-Genes
Caption: COCH had no effect on the survival of ccRCC patients in the TCGA cohort (**Fig. S1A**)  Multimedia.component.1

Genes (45): ACE2 AQP4 ASPG ATP13A4 BBOX1 BHMT C1QL4 CA9 CDHR5 CHST9 CLDN2 CYP4A11 ENPP3 FABP4 FMO1 FMO2 GALNT9 GBA3 GRIA4 KISS1R LRP2 MGAM NPR3 OPCML PDK4 PLG PLPPR5 SCGN SLC10A2 SLC13A1 SLC17A3 SLC17A4 SLC22A11 SLC22A12 SLC22A2 SLC22A24 SLC27A2 SLC2A2 SLC5A12 SLC5A8 SLC6A18 SLC6A19 SLC6A3 SLITRK5 UGT2A3
Column: mmc1.xlsx-diffdown-Genes
Caption: COCH had no effect on the survival of ccRCC patients in the TCGA cohort (**Fig. S1A**)  Multimedia.component.1

Paper: PMC10238738
